Paper: PMC6631710
Source: Rummagene, which extracts columns of genes from supplementary tables. Genes are given as human symbols even where the study used another organism, and not in the table's order.

Column: medicines-06-00061.nxml--Protein
Genes (12): PRKN, PSENEN, TARDBP, SORL1, PARK7, LRRK2, APOE, PINK1, KIF17, PSEN2, PSEN1, BACE1
